Source: Rummagene, which extracts columns of genes from supplementary tables. Genes are given as human symbols even where the study used another organism, and not in the table's order.

Genes (46): CCL19, CXCL1, IL6, CDCP1, TNFSF12, CXCL8, CXCL6, KITLG, OSM, CD5, DNER, CCL28, CXCL10, CD6, TNFRSF9, LTA, IL10, TNFSF11, CXCL9, STAMBP, TNFSF14, SIRT2, HGF, ADA, VEGFA, CST5, CD40, TNF, CD8A, SULT1A1, CXCL5, AXIN1, CCL4, CXCL11, IL18, CX3CL1, CCL20, CCL3, IL7, CD244, SLAMF1, TNFSF10, CCL25, CCL23, TNFRSF11B, CCL11
Column: biomolecules-15-00155.nxml-Table_1-Factor

Paper: PMC11853120
